Paper: PMC4580992
Source: Rummagene, which extracts columns of genes from supplementary tables. Genes are given as human symbols even where the study used another organism, and not in the table's order.

Column: v1.xml-Table_3-TUMOR; v1.xml-Table_3-Unnamed_6
Genes (12): PIK3CA PTEN CDKN2A BRAF NRAS ATM APC SMAD4 KRAS TP53 CTNNB1 FBXW7
